Paper: PMC12147625
Gene lists read by software from the paper's tables and supplementary files (Rummagene). Names were converted to human gene symbols, whatever the organism studied; row order is not kept.

Column: mmc1.docx-0-target
Genes (5): GAPDH, IL10, IL4, IL6, MT-CO2
